Paper: PMC8101128
Source: Rummagene, which extracts columns of genes from supplementary tables. Genes are given as human symbols even where the study used another organism, and not in the table's order.

Column: 40662_2021_Article_243.nxml--Genetic_findings; 40662_2021_Article_243.nxml--Gene; 40662_2021_243_MOESM1_ESM.xlsx-Supplementary_Table_S1-Unnamed_1
Caption: (AS01 to AS07) patients harbored mutations in the LCA-associated genes, including RPE65, LCA5, CRX, PRPH**2**  Putative variants of nine South Indian patients identified by clinical exome sequencingAmino acid_ChangeRPE65LCA5CRXPRPH2CEP290ALMS1IFT80RP1
Genes (8): ALMS1, CEP290, CRX, IFT80, LCA5, PRPH2, RP1, RPE65
